Gene lists read by software from the paper's tables and supplementary files (Rummagene). Names were converted to human gene symbols, whatever the organism studied; row order is not kept.

Genes (10): C7, C4A, SUPT20H, C12orf57, C5, C6, C2, C3, PLAC8, C9
Column: v1.xml-TABLE_1-Site_Name

Paper: PMC3743443
